Paper: PMC7303195
Source: Rummagene, which extracts columns of genes from supplementary tables. Genes are given as human symbols even where the study used another organism, and not in the table's order.

Column: 41598_2020_66048_MOESM1_ESM.xlsx-ST_4-Unnamed_3
Caption: SNPs (n = 73) associated with AD (p < **1**)  Supplementary information
Genes (42): ADH1A, ADH1B, ADH1C, ADH4, CALHM5, CORIN, CYP4B1, DHRSX, DHX16, DHX35, DSE, EYS, FABP3, FAM162A, FRK, GALNT3, GFRA2, GREB1L, GRK5, HAPSTR1, HMG20A, KCNJ6, KIAA0040, KPNA1, LINGO1, MCTP2, MIX23, MREG, MRPL39, NT5DC1, PEAK1, PLGRKT, RDH13, SACK1D, SCARB2, SERINC2, SYN3, TSPYL1, TSPYL4, UTP20, WDR5B, ZCCHC17
